Paper: PMC10243947
Gene lists read by software from the paper's tables and supplementary files (Rummagene). Names were converted to human gene symbols, whatever the organism studied; row order is not kept.

Column: JDR2023-3931043.pdf-6-Unnamed_0; JDR2023-3931043.nxml--Unnamed_1
Caption: and CCL20 (Figure 3(b)). A total of 64 CCRs were obtained from previous studies (**Table 1**)  All CCRs. CCRs: chemokines and chemokine receptorsCCR3CCR4CCR5CCR6CCR7CCR8CCR9CCR10CXCR1CXCR2CXCR3CXCR4CXCR5CXCR6XCR1CX3CR1
Genes (16): CXCL1, CCL19, CCL27, CXCL3, CCL24, CCL25, CXCL5, CCL20, PF4V1, CXCL2, CCL21, CCL28, PF4, CCL22, CCL26, CCL23

Column: JDR2023-3931043.pdf-6-Unnamed_1; JDR2023-3931043.nxml--Unnamed_2
Genes (16): XCL2, CX3CL1, CXCL13, CCR1, CXCL11, CXCL16, CCR2, CXCL8, CXCL10, CXCL12, CXCL17, CXCL14, CXCL9, PPBP, XCL1, CXCL6

Column: JDR2023-3931043.pdf-6-Unnamed_2
Genes (15): CXCR1, CCR6, CCR9, CXCR6, CXCR3, CCR5, CCR4, CCR7, XCR1, CCR8, CXCR2, CX3CR1, CXCR4, CCR10, CCR3

Column: JDR2023-3931043.nxml--CCRs
Genes (16): CCL3L1, CCL18, CCL17, CCL1, CCL4, CCL13, CCL8, CCL14, CCL15, CCL3, CCL11, CCL2, CCL5, CCL4L1, CCL16, CCL7

Column: JDR2023-3931043.nxml--Unnamed_3
Genes (16): CXCR5, CCR4, CCR8, XCR1, CCR5, CCR6, CXCR1, CXCR6, CXCR4, CCR10, CXCR2, CCR9, CCR7, CXCR3, CCR3, CX3CR1
